Source: Rummagene, which extracts columns of genes from supplementary tables. Genes are given as human symbols even where the study used another organism, and not in the table's order.

Genes (8): SPTLC2 TMEM209 CAPZA3 EIF3D TCEA1 RGP1 CDK2 EIF4H
Column: aging-16-205495-s002.pdf-0-Genes

Genes (1094): SSU72 CRYGC ZFAND6 MIPOL1 CAT MLEC RFX6 PIGU XRCC2 MC1R UBR4 KDM5A NME5 FGFR2 TBXAS1 UBE2J1 LYPD1 FZD3 FOXM1 RTF1 OIP5 MLANA IRF2 PIP5K1C HCK RNPS1 ELP2 CDK9 BLVRA CRTC1 OPCML AMZ2 RSF1 FURIN NAT14 FYN TLCD1 KLF2 KANSL1L SNRPE B3GAT3 NELFE TGIF2 AKT1 SOX4 HSPA13 RPL35A RHBDL2 ZNF561 CDK20 CASP8 MITF EEF1B2 OS9 RBM18 USP31 GRK5 TLR5 NHLRC4 H3-3A RPAP2 PRSS23 SULT1A3 CCR7 FOXO3 PADI4 FHOD3 DHH RUNX1T1 TFRC S100G ALG10B ADM5 ACTG1 STUB1 KCNRG MYC CFLAR CASP7 MAD2L1 KANSL1 SENP1 AUP1 BTG2 UBL5 DGKZ HNRNPF HECTD2 GOSR2 RPS29 LMTK2 SP1 RPS6KB1 NF2 GUCY2C TMED5 RALGDS ATG13 ZBED8 APLNR ELP4 RER1 EPS15L1 TGFBR1 NHLRC3 TAAR9 PDE7A SRPRA GIGYF2 IFNA8 CACHD1 PAK1IP1 TRAF1 DPF2 ACTR3 KMT2C SLC12A2 STK40 UBR5 SMIM29 SULT1A1 ANKRD24 COL23A1 NT5C2 ERH RASA2 FZD4 TEN1 NUDT11 PBRM1 ASXL2 ELMO2 TEAD1 RBKS CDK2 RAD51D HNRNPH1 MOGS ADAR PARN TNK1 MAP2K5 NEURL3 ZNF566 RBBP4 SMC3 CCL2 IFTAP MAP2K2 WDR4 JUN RPL34 CDKN2C MSH2 RPP25L MYO1B ADNP MYLK NRBF2 OR6Y1 SLC5A9 SRP9 LDLRAD3 ASNSD1 ATP6V0E1 KDM1A TAAR8 PTPN1 E2F1 BPNT1 CAPN8 NMT2 WDR24 SEPHS1 YPEL5 JMJD6 SETD2 LAMTOR1 ARHGAP11A MBNL2 MT1B SCMH1 ZNF433 CBLL1 ARIH1 ROM1 RPL13 VGLL4 COG8 UGGT1 ZSCAN18 TM2D3 RAF1 CCL23 AK2 CNTD1 UBE2J2 CREB1 TCEAL7 ADGRF5 KHDRBS1 ACY1 PPP2R3C OPRPN CXCL9 U2SURP MCM10 SLC23A3 VPS26C MAU2 INTS10 SPNS1 OTULIN EIF4H STEEP1 ALDH3B2 VPS16 AATF ICOSLG SPAG1 OR52I2 VAMP7 ANKRD6 KIRREL1 TBC1D10B ERAP1 IARS1 KANSL2 YWHAZ ALKBH8 TRIM23 SOX11 MEGF8 PPP1R8 B2M OR5B3 RWDD1 OR2A14 MPG FGFR4 VAPA NUP93 TRAF6 PRMT7 HTR1D PTGER4 FAM53B ERBIN GOSR1 STK17B CUL5 RPL23 DNAJA2 SLC2A3 NPRL3 CD44 PDP1 PPP2R2D ANKLE2 FSHB CCR2 STK11 NCSTN EQTN LAMTOR4 STK36 DSCC1 ZNF716 TAPBPL GPI BRWD3 CBX4 LRRN3 ATP6V1G3 PLPP2 FOXB1 ATXN7L2 C5orf47 LINGO3 CXCL8 MBNL1 FARSB GALE TMED10 GNL2 PRRC2A TAP1 CD47 RCE1 UBE2R2 PRMT2 MAP4K2 CLDN22 MCL1 PRDX1 OR1D4 MTMR11 PPP3R1 C1orf35 UXS1 NSDHL PHF12 ZNF676 B3GALT4 ICAM1 MBTPS2 NIFK ZC3H18 OR1G1 GALNT15 GTF2H1 CTPS1 IPMK WNT10B NOP53 MSRB1 CLPSL2 SEC61A1 AURKA PAOX AVPR2 RPL10A UNC50 KCTD5 RMP64 STAT3 PTPN14 ITPK1 N4BP1 TTPAL RPL18 USP10 PDZK1IP1 AXIN1 RPL23A CROCC SLC1A7 LAIR1 CENPC PHF1 IPO13 TK2 CHRAC1 NME7 PPP1R15A WAC RIPK1 ODC1 RAB25 CXCL3 RPLP1 ROCK1 GPX4 CCS GPN1 UBTD1 EXOC7 NKX6-3 AHSP GSS YY1 POU2F1 ST18 USP18 SAMD15 ATXN2L APMAP PRDM10 PCDHB7 CD58 ZNF728 SUPT6H CCL24 PLD3 MADCAM1 LRTM2 XYLB ARF3 SOCS1 NUDT5 RPS19 TLR10 UBQLN1 TCF24 ARL14EPL RBBP5 IREB2 KRTAP23-1 KCTD2 PSORS1C1 SRP54 VPS33A RAD1 TOMM6 RBM34 CCP110 SMARCA5 PTAR1 STYXL1 GABRB3 DDX20 CCDC137 SRRD GNE ZNF619 TOR1AIP1 PCBP2 KIF11 PPM1J TMEM230 ORM1 MEIOC MARCKSL1 JAK1 KIAA0586 EEFSEC TVP23B SYVN1 RPL9 RPL10 PRKCQ MAP7D3 VPS29 TNFSF9 PSENEN SYTL2 FNBP4 RPL8 NLK PIGK INSR DNAJC5 IPO11 UNC79 CDC73 GRK6 GHRHR NLN ATG5 TAF1 PICALM H2BC17 SPPL2C CTNNA1 RPL38 HSD17B13 SLC4A10 EDEM3 CDK12 PMEL UBE2K LPCAT2 DNTTIP2 MED7 SLC4A7 ENTPD6 H1-1 PIK3C3 ALK CNTN6 SMAD2 TAF7 CAPN11 FIP1L1 AKAP14 MAEA CCDC187 CD36 FIS1 TAF3 RNF39 NUDCD2 TBC1D22A ARHGEF18 ROBO1 EIF2AK2 ALAD LUZP4 SRPK1 CPSF7 SAFB WDR48 ARF6 APOO SEC11C PRTN3 TNFRSF12A BMP8A EI24 INPP5B MED12 GRM4 NPRL2 OR2J2 GRAMD1B NAPG USP19 NELFB ZNF154 NEK2 LILRA1 NCKAP1 KRT37 LMAN2 SKA3 CA9 DPM2 PSMB3 LTA4H GPX8 CCL1 GLIPR1L2 SOAT2 STAM ANKRD17 ANKRD46 NAMPT HLA-F ITPR3 CDKN2A IRGM GPAA1 ARID2 ACAD9 MUC1 YPEL2 H2AC13 BLVRB NFIX XRCC4 RPL7A SMARCE1 ELOA LCE1A USP22 MDFIC HDAC5 TACR2 PSMB8 GNRH1 BARHL2 EIF2AK3 UBE2A CCR9 TAF5 LARP4 RSPH1 TRIP11 SLC2A1 NAA30 OPRK1 MET CMIP CHMP5 RAB13 SPRY4 CWC22 PPP2R1A CD274 WWTR1 OTC SOD2 TGIF1 F10 HIVEP1 RPS10 ARID4A SOX10 ARHGAP5 TSTD2 PSMC2 CTBP1 KCNK5 SBF1 SHISA4 TAP2 RARS2 PDIA3 CCKAR CALR ZNF827 KIF3A CCL27 MED19 CARM1 DNASE1L3 IKBKE SEL1L ACKR5 NR2F6 PKD1 PODN BLCAP IRF1 POU1F1 FAM47C IKBKB SMG1 IFNAR2 STAT2 TTC33 RCOR1 YES1 TMEM209 PSMA6 SPMIP4 MED22 STAT1 NADK NME2 ERI1 CDKL3 SCAMP2 BECN1 CIC CXCR3 TMEM134 RRP36 TM4SF1 RPLP0 TEX35 EIF3L HAPSTR1 ADGRV1 MATR3 ICE1 SRP19 CETN1 SPTLC2 SUGP2 RRS1 PTPN11 HSD17B10 SEMA4D ASH2L URI1 ERO1A TSR1 ZNF430 MRPS21 HSP90B1 CS FARSA C6orf52 AP2S1 WDR26 CXXC1 TMX2 MED23 TM2D1 CDKN1A STX17 YLPM1 TXNL4A AK1 NIPBL CKS1B GNB2 TMED2 KCNH8 OR3A2 H2AC6 LATS2 SPOP TRIP13 UGP2 TSLIG3B RARG WDR74 ELAVL1 PPP3CC GRM6 TOPAZ1 MED16 EIF2AK4 BRD7 EIF2S1 MAN2A1 ADRM1 CASS4 SEC23B CYLD PFKL PSME2 ATP6V1H UBA6 PPCS RPL3 COL17A1 ADGRL2 RGMB CYP4F11 ZKSCAN2 DERL2 PON2 TARS1 CEBPG SEC22A TP53TG5 RECQL4 USP24 F11R GPSM3 P2RY11 RFXAP IGSF11 SERPINB9 KRTAP5-1 PPP1CB TSC1 CHIC2 IFNGR2 ODAD3 ATR CCNDBP1 TGIF2LX PUS7L KASH5 XRCC1 TACC3 WDR33 TBL1X FAM170B WNK1 EPC1 WDR20 TMEM14C LAMB1 LMBR1L GTPBP3 SULT6B1 GRSF1 TIAL1 MYLIP PSMD14 APRT PPM1L TRAK1 VHL SULT1E1 SPTLC1 SPDEF SEPTIN3 TAPBP TRPM7 GTF2I HSD17B4 TREX1 MAP2K3 HCLS1 CHTF8 ANKRD11 RPL24 TSSK2 ZNF281 FAM234B DHRS4L2 BPTF ATG3 CHD8 CDK3 APOBEC2 RPL22L1 MAPKAP1 LRRTM4 GNA11 QKI CASK TCEA1 CRCP ARID1A ILRUN DOK7 CKMT1B SELENOT RPTOR DDX42 HES7 PPIP5K2 APH1A INPP4B PIGS NLRC5 HIPK2 PRG2 PAM16 DPPA5 MPLKIP UBE2G2 CR2 DYRK3 PLA2G4B SPEN RPL15 ATG16L1 ZC3H12C CWF19L1 B3GLCT CHCHD7 ZNF148 TAF1L EEF2 NCBP2 RNF146 ZNF689 NFIC MED13 PTPRQ PITX2 RFPL4B DYRK1A CREB3L2 SLC33A1 MTCH1 MED24 RBIS UBE2N BANK1 RIPK2 MAT2B FADD VPS8 MLF1 MAP3K5 NR4A3 CBLB SNAPIN PCGF6 TCAF1 MPP3 EIF3D CPSF4 NANS TRAF3 SCYL1 PIK3CA CRLF3 PPARD BIRC2 RAD21 GCG SPRED1 GABPA TMEM165 PFKFB3 ANG BRAF PTF1A LRRC8A SCRIB LAMTOR5 MYH9 SEMA7A UBE2H SWI5 DDI2 PRKAB2 ATP5PF VPS4B ARHGAP21 BCORL1 SQSTM1 TMC3 KRIT1 GPX1 HLA-E KCNMA1 PCIF1 TMEM127 RND2 LEMD2 IMPG1 SCD CMTM6 DLST PRPF40A TMEM41B CENPQ DMAC1 ABCC9 TBP ENTPD1 RNF20 DUSP6 RAB1A HGSNAT RAB7A BUD23 SLC35A1 BOLL DBP C3AR1 PRKD2 OBSCN ALG3 LIMD1 COCH ZNF473 XRN1 TTLL5 PSME1 HLA-A ILK KIF20B GNG12 LBR HNRNPAB BATF2 PSMB5 CNOT8 FAXC C6orf136 UQCC2 OR51Q1 VPS11 TERT TUBB2B SEMA6B CDK5 GPBP1L1 DCAKD PTK7 SLC7A11 TNIK HINT1 SLC1A5 H2AZ1 RAET1L IFNGR1 UCKL1 XPNPEP1 ITGAV MAST2 SETDB1 PIH1D1 ZNF850 CFAP73 SLITRK4 CCNC FITM2 MRPL14 TSC2 PSMC4 ATF4 CEACAM6 RNF38 KRTAP24-1 SMARCA4 PTPN2 NF1 ALG8 MPRIP CYB5R2 ADGRG4 AKAP8L OTOA ZNF415 SFTPA2 MAGEC3 RGP1 STRN4 STK38 NPTXR HAGH ERBB2 EPG5 INCENP GPR31 SGMS2 VN1R4 TK1 RPL21 SETD9 STRADA FFAR2 FBRS TIPARP TIMP1 SEPSECS AR GABPB1 PSTPIP2 CDC7 RRAGA ATP6V0C MEMO1 DGKA CCDC134 FCHO2 GPR34 TAF8 FAM86B1 EGR2 ZFYVE28 FGF12 MSN LEF1 VPS37D GMIP LZTR1 PPM1G TXNDC15 PAX3 TRAF2 ZNF124 TPST2 RELA GTF2H5 IKBKG PPP4R2 SPATA2 LILRA3 XRCC5 IQSEC1 LRP10 ENPP2 OR1F1 FSD1 CNOT11 EPHA8 TCHHL1 NIP7 ROPN1 RNF31 MEN1 MLYCD AIP DRICH1 CENPF OSGEPL1 ZNF519 BRINP2 CWC27 NEK11 SYNPO GML CRKL IFNAR1 RBCK1 PPP4C PMAIP1 ACVR1C LIMA1 TCOF1 KEAP1 PCP4 CFDP1 HIPK1 C12orf56 HSD17B12 SLC25A51 RPL18A FLCN GSK3B MYF6 NID2 PAK2 CCNA2 ELP5 VN1R1 CAPZA3 BBX IRAK3 SMARCB1 JAK2 ZC3HAV1 HOXC11 DTX3L KPNA1 PROM2 SOCS3 KMT2D MICAL2 CRTC3 MAP3K1 LSM12 SUPT4H1 CR1L NLGN3 EDEM2 MAJIN EVPL CFAP92 CEP57L1 AURKB FLOT2 KMT2B LRFN3 RFXANK SV2B NUAK2 TBK1 CYP2A7 TRHDE
Column: aging-16-205495-s003.xlsx-Sheet1-Unnamed_1

Paper: PMC10911339
